Paper: PMC9437810
Source: Rummagene, which extracts columns of genes from supplementary tables. Genes are given as human symbols even where the study used another organism, and not in the table's order.

Column: mmc6.xlsx-Sheet1-Table_S8_Significant_isoform_switches_unique_to_BE_LGD_TP53_WT_vs_BE_HGD_TP53_MUT
Caption: genes uniquely identified in BE.LGD TP53 WT versus BE.HGD TP53 MUT (Figures 3A and **Table S8**)  Table S8. Significant isoform switches unique to BE.LGD TP53 WT versus BE.HGD TP53 MUT
Genes (58): PLEKHB1, TMEM231, RDH5, SFTA2, ONECUT1, NOTCH2NLA, TLDC2, TMED1, CPS1, B3GALT4, GAREM2, EFHC2, EVI2B, SYT15, GAS2, MACIR, C1orf53, DCDC2, TRIM29, INSC, PDE9A, TLCD1, NEURL2, ALDH1A2, SLC6A12, MINDY1, ATP6V1C2, CCDC190, HKDC1, CCDC170, S100A5, MPZ, NUP188, PLA2G15, PLCXD1, ZBTB18, LTB4R2, SPATA17, ANKRD54, TSPAN6, TNNI1, ATP9B, SESN1, ZNF324, SOCS4, CARNS1, CRYBA2, PLAC8, MUC12, SULT1A2, PTRH1, TMEM107, ZP3, SLC35D4, CNTNAP2, RAB26, TRIM40, BCL7A
